Paper: PMC7956610
Gene lists read by software from the paper's tables and supplementary files (Rummagene). Names were converted to human gene symbols, whatever the organism studied; row order is not kept.

Column: cancers-13-00954.nxml--Genes_ID
Caption: 10−11 and STAT3 (all p-value < 1 × 10−19) altered cohorts are presented in **Table 3**  Co-occurrence of gene alteration in cancer cohorts with STAT3/CDK2/2/4/6 genetic alterationCyclin Dependent Kinase 2FGD5MMS22LLRP5PALM2-AKAP2GTF3C2PAX8MFHAS1SENP5PRDM9LRRFIP2Cyclin Dependent Kinase 4EGFRZNF19NUP107KLHL9ATP13A5TENM2MYPNB4GALNT1PTPRHNEMFCyclin Dependent Kinase 6TP53CFAP47CUBNKBTBD7EYSFAT3SPTBN4TCERG1LATP2B1UBA6Signal Transducer and Activator of Transcription 3NEURL4ARHGAP5DSG1PCDHGB6CEP350MED13HMCN1DOCK8DNMBPMAP1B
Genes (40): ARHGAP5, ATP13A5, ATP2B1, B4GALNT1, CEP350, CFAP47, CUBN, DNMBP, DOCK8, DSG1, EGFR, EYS, FAT3, FGD5, GTF3C2, HMCN1, KBTBD7, KLHL9, LRP5, LRRFIP2, MAP1B, MED13, MFHAS1, MMS22L, MYPN, NEMF, NEURL4, NUP107, PALM2AKAP2, PAX8, PCDHGB6, PRDM9, PTPRH, SENP5, SPTBN4, TCERG1L, TENM2, TP53, UBA6, ZNF19
